Gene lists read by software from the paper's tables and supplementary files (Rummagene). Names were converted to human gene symbols, whatever the organism studied; row order is not kept.

Genes (14): BATF BCL6 CIITA EBF1 EBF4 GATA6 IKZF1 IRF9 MLXIPL PAX5 PRDM1 TBX21 TP53 ZBTB16
Column: jitc-13-1-s001.docx-1-Regulator

Genes (11): HIF1A IRF1 IRF3 JUN LEF1 MYC NFKB1 NFKB2 STAT3 TEAD1 ZEB1
Column: jitc-13-1-s001.docx-2-Unnamed_0

Paper: PMC11772930
